Paper: PMC12482461
Source: Rummagene, which extracts columns of genes from supplementary tables. Genes are given as human symbols even where the study used another organism, and not in the table's order.

Column: 12884_2025_Article_7950.nxml-Table_2-Gene
Genes (8): ALCAM CCN2 GATAD1 HLA-G MTHFR SOD1 TIMP3 WNT2
